Source: Rummagene, which extracts columns of genes from supplementary tables. Genes are given as human symbols even where the study used another organism, and not in the table's order.

Genes (12): GBA1, KCNK3, ENG, AGL, SMAD9, TSC2, BMPR2, EIF2AK4, ACVRL1, CYP1B1, CAV1, TSC1
Column: suz048.nxml--Gene
Caption: Pulmonary arterial hypertension is a rare (1–**2**)  Genetic pulmonary hypertensionBMPR2aSMAD9CAV1KCNK3CYP1B1BMPR2EIF2AK4ENGACVRL1TSC1TSC2G6PC (1a)AGLGBA

Paper: PMC6439893
